Paper: PMC8251737
Gene lists read by software from the paper's tables and supplementary files (Rummagene). Names were converted to human gene symbols, whatever the organism studied; row order is not kept.

Column: TAN-97-512-s001.xlsx-S2A_Validation_Details_3_43_0-Locus; TAN-97-512-s001.xlsx-S2B_Validation_Summary_3_43_0-Unnamed_0; TAN-97-512-s002.xlsx-S1B_Refs_Per_Locus-Locus
Caption: Table S2  Click here for additional data file
Genes (21): HLA-A, HLA-B, HLA-C, HLA-DMA, HLA-DMB, HLA-DOA, HLA-DOB, HLA-DPA1, HLA-DPB1, HLA-DQA1, HLA-DQB1, HLA-DRA, HLA-DRB1, HLA-DRB3, HLA-DRB4, HLA-DRB5, HLA-E, HLA-F, HLA-G, MICA, MICB
